Source: Rummagene, which extracts columns of genes from supplementary tables. Genes are given as human symbols even where the study used another organism, and not in the table's order.

Genes (16): RPS27, RPS23, RPS25, RPS16, RPS20, RPS28, RPS24, RPS5, RPS13, RPS21, PSMD1, RPS19, RPS18, RPS15, RPS17, RPS26
Column: 12961_2025_1395_MOESM2_ESM.docx-6-

Paper: PMC12522264
